Paper: PMC12419440
Gene lists read by software from the paper's tables and supplementary files (Rummagene). Names were converted to human gene symbols, whatever the organism studied; row order is not kept.

Column: medi-104-e44070.nxml-Table_1-Component; medi-104-e44070.nxml-Table_2-Component
Genes (5): AKT1, HSP90AA1, IL6, JUN, STAT3

Column: medi-104-e44070-s001.xlsx-Sheet1-Unnamed_1
Genes (20): AKT1, BCL2, CASP3, CCND1, EGF, EGFR, ESR1, FOS, HIF1A, HSP90AA1, IL6, JUN, MAPK1, MAPK14, MAPK3, MAPK8, MMP9, STAT3, TNF, TP53
